Source: Rummagene, which extracts columns of genes from supplementary tables. Genes are given as human symbols even where the study used another organism, and not in the table's order.

Genes (7): C4A, C9, C5, C12orf57, C6, C7, C3
Column: pone.0231765.s001.docx-0-Carbon
Caption: groups, respectively. Urine DCA levels before and after logarithmic normalization are shown in Supplementary **S1 Table**  Distribution, proportion, and intergroup comparisons of DCA species normalized for urine volume (ng/mL) between clinical groups.P values < 0.05 are shown in bold italics.(DOCX)  Click here for additional data file

Paper: PMC7162508
